Paper: PMC8092120
Source: Rummagene, which extracts columns of genes from supplementary tables. Genes are given as human symbols even where the study used another organism, and not in the table's order.

Column: fonc-11-654689.nxml--Gene_Symbol
Caption: cAMP signaling pathway. The top 10 hub genes in PPI network was represented in **Table 1**  Top 10 Hub Genes With Higher Degree Of ConnectivityAPOBIL6APOC3HPHRGC8AFGGAPOA5F9PLG
Genes (10): APOA5 APOB APOC3 C8A F9 FGG HP HRG IL6 PLG
